Paper: PMC11389505 (part 1 of 2)
Gene lists read by software from the paper's tables and supplementary files (Rummagene). Names were converted to human gene symbols, whatever the organism studied; row order is not kept.

Column: 12920_2024_2004_MOESM2_ESM.xlsx-sheet1-Supplementary_Table_S2_Primers_used_in_this_study_for_Real-time_analysis
Genes (13): CD83, MZB1, FN1, CCL3, JUN, GAPDH, LCN2, HSPA1B, NR4A1, ADGRE3, IFI27, IFIT1, RNASE2

Column: 12920_2024_2004_MOESM3_ESM.xlsx-Sheet_1-Supplementary_Table_S3_Differentially_expressed_genes_between_DP_and_OP_OP_oliguric_phase_DP_diuretic_phase
Genes (955): HSPA1A, FPR2, MRPL12, NEDD8, GZMB, PFDN2, ZNF790, MT1F, RETN, CCDC150, NUCB2, PFN1, EML6, ARHGEF12, FCGR1A, BACC1, GNG10, MZT2A, DIAPH3, SKI, RBBP8, PPP2R5B, MTHFD2, GGH, RCN3, SPC25, CKS1B, SOCS7, AMN, RPL29, FCRL6, CYC1, CDT1, EIF3H, SCML4, DEPDC1B, ZNF550, GPN3, ADSL, PPP1R12B, PSMC1, NSA2, HSDL2, MANF, SNTB2, COA4, HBB, LGALS3BP, MRPL23, RUVBL2, CENPA, LEF1, GCA, DGKH, TTK, ZBTB4, CKAP2L, TCF7, GPR155, ADRM1, MTFR2, SQOR, HBA1, SLC35E2B, IL18, SNED1, PLK1, IFI44L, LARP7, RASD1, RP9, MRPL40, ATP5PF, FSAF1, FAM111B, TROAP, COPS4, CLPP, SNURF, CCDC34, TMSB10, GADD45GIP1, SRP19, AXIN2, SNPH, FOXM1, CTSF, UBALD2, DLGAP5, HMMR, NDUFAF2, GCNT4, DSTYK, BATF2, ZNF546, IFITM3, ATG16L2, DLG5, UBE2S, SCAND1, RPL23, TPI1, PLK2, BST2, CTC1, H2BC8, EDF1, CAMP, KCTD7, WDR62, OLIG1, MYO9A, PPIG, TIMM8B, CDC45, MRPL57, CEACAM1, DNAAF9, ZDBF2, EBNA1BP2, C15orf62, PDSS1, VMAC, CRISP3, DDR1, NEU3, TRIM21, LTF, CDK1, ZKSCAN8, NPM1, BCL2, MRPS22, TEX52, DCHS1, IRF7, RNF181, ZWINT, MCEMP1, CYP19A1, POLR3GL, SCCPDH, CMPK2, ANXA3, CLSPN, NPTXR, ALAS2, CDKN1C, CIP2A, AJM1, ZNF417, TIPRL, VSIG1, UBE2C, ISG15, HIRIP3, CAPG, NBEAL1, ERCC6, DUSP23, PRDM11, IKZF2, NMI, UNKL, SPDYE6, ZCRB1, SIK1, MRPS35, SMN1, CDCA2, SESN1, SEPTIN5, CENPU, ATP5F1C, LSM1, PDZD4, BUB1B, RUMY2, CLDN12, ZNF850, HMBOX1, PRELID1, KIF2C, GTF2B, ZBTB25, GOLGA8N, YAE1, PIK3IP1, MAN1C1, COMMD3, RBIS, KLF12, CXCR4, CACNA1I, KIF20B, MRPS18C, CDK5R1, GRAP, POP7, PA2G4, TLDC2, AGPAT4, ZNF699, SGO1, CENPF, XYLT1, POLE2, NUSAP1, RTL6, GBP5, WASHC3, ZYG11B, EIF3I, PLEKHG3, NSMCE2, MMP9, OASL, TAF12, NPTX1, NDUFA7, NDUFB10, CLN8, VBP1, COX7A2L, PSMD7, CEP57L1, CDC20, CLTA, ASPM, MAPK8IP1, ABCC5, CENPW, SLC35E3, GRAPL, SF3B5, ABCA7, GP1BB, VRK2, ORM1, SNRPB2, TRMT10C, UQCR11, MRPS9, LXN, HSPE1, BLVRA, KLRD1, PGD, EPSTI1, RCAN3, YWHAE, PGAM1, PAQR7, SMIM35, NCR3LG1, ANKH, ACACB, POLR2A, TRIM73, VTA1, PDGFD, BCAT1, ANLN, CCR7, VRK1, ATP5IF1, E2F8, CRY2, RPL26L1, INPP4B, BID, AURKB, UBXN7, DHFR, PIMREG, MRC1, SNRNP27, DHRS9, VENTX, CASP4, CCNE1, SYF2, MTMR4, ITGB3BP, SELL, NUDT13, RSL1D1, RANBP1, ZBTB16, PLXDC1, MLXIP, CNTNAP1, ZNF862, SCO2, NR4A2, PLAG1, ANKRD36C, RPL35, NAV1, IFIT3, MTMR9, EAF2, KPNA2, XAF1, NFU1, NR3C2, GDI2, THAP1, MRPS15, ZCCHC9, DUSP2, CDKN3, UBE2T, CYB561D1, LASP1NB, NOL4L, CEACAM19, ATP5MG, BPI, SNRPF, SERPINB10, LSM2, SERPING1, ZNF587, HMGN2, ZNF831, WDHD1, TNRC6C, ZNF316, MAPK13, CLEC4D, KLRG1, ALPL, PFDN4, DYNLRB1, KATNIP, PER1, H3C15, TLE2, SPDYE2B, CDRT4, RAD54L2, SLC5A3, FARSA, NR4A1, NUDT15, SARNP, TRAPPC5, LRRCC1, ELANE, KIF5C, LOC102724428, AZU1, TMEM63A, PDCD5, TENM1, SRP9, C11orf98, MAFK, BLM, CRAMP1, CELF1, CES1, CXCL10, ZCCHC10, MTHFR, PARPBP, ARL10, FAM131A, MRPS18A, ARC, TMEM272, TBCA, MRPL4, CCNA2, ANP32E, GADD45B, DRG1, IFIT1, HSPA1B, NODAL, MRPL17, MRPL37, LZTS3, GGT7, SKA2, GPRASP1, SPRED1, PTPN13, H3C1, PSMA4, ZNF445, OTOF, FMN1, SDHAF4, MAGEH1, TUBA1B, SEC11C, ADGRL1, NIFK, THOC7, WARS2, LCN10, POLD2, ARK2C, PTRHD1, DNAJB11, GDF11, PLK4, CDCA3, SPTBN5, JUN, GOLGA8O, SMAD7, NEFH, POLR1D, IFI16, SPDYE2, PLEKHA1, MYOM1, GTF2A2, DEFA1, PKMYT1, KRABD3, CBR1, TULP4, UBE2V2, MYBL2, SLC46A1, LRRN3, TNNT1, GPR153, MXRA8, GPR84, CCDC85C, CDC42BPG, RSAD2, CREBRF, ARPC3, CHCHD10, SRCAP, DIP2A, PDPR, MGAT5, DNAJC15, EPPK1, H2BC18, HAUS4, FABP5, FBXO6, PTGIR, TNRC6B, SNRPA, IFI27, NBPF1, SNRPD1, DNTTIP1, SIL1, PLIN4, ATP6V1G1, DNAJC25-GNG10, GAPDH, PRADC1, USP35, VIPR1, IFI44, IFI6, MAD2L2, PARL, RPP21, DPY30, TCN1, ADCY9, CYB5A, FBXL20, EIF3G, FUNDC1, POU6F1, EXO1, ZFTA, RPS25, VAMP5, ATP6V1F, CYSTM1, RNASE3, FH, FRG1, SMG1, NCAPH, KIF23, ZNF8, ZNF853, SPAG5, CCDC59, CPSF3, KCNA3, AGAP1, FAM153A, ERCC6L, COX7A2, AEBP1, ENGASE, BMP8B, TUBA3D, ALYREF, GTSE1, NOP10, HBD, RHOB, RUMY4, RFXANK, GLIPR2, STX8, NCAPG, USP18, ADCY7, SYNE3, CHMP5, SRP14, APBA2, IFITM2, IFIT2, CHAF1A, EPHA4, LEO1, AURKA, ORC6, EIF5B, DGKE, CISD1, TSSK4, COA8, RTCB, ARL3, CAMKK1, DYNLT2B, ANKRD22, ZC3H12D, BNIPL, MFHAS1, PSMA6, ZZEF1, LDLRAP1, SLC7A6, CARD14, APOBEC3B, SNRPC, COX6A1, LGALS1, ATP8B1, CWC27, EIF5AL1, EMC6, NME1, TRERF1, DOCK9, PLEKHB1, FAM43A, LAP3, HELB, BANF1, ZNF764, SLFN12L, CLCF1, TXN, STX18, PTTG1, DNAJB1, CELSR2, F12, TOP2A, POLD3, RPS6KA2, POLR2J3, KIF3C, PRR33, SSB, TIMM23, RWDD4, EMC2, TNFRSF10D, TTC39B, SEMA6C, GIMAP7, MPC2, SPOCK2, IL7R, DBI, UQCRB, CREB3L3, ZNF891, SF3B6, RPS15, SKA3, CCNB2, AIF1, WARS1, UBE2L6, NRIP2, RPL26, SORL1, ADK, TIMM10, NUF2, NBPF12, DUSP8, SP110, IFT22, KLRC4, HMGB2, MMP8, CWC15, KIF11, GSTM3, NDUFS6, CXCR2, RPS11, AMIGO1, YEATS4, LRRN2, OBSCN, RPL36A, MYBL1, GGCT, MKI67, TUBG1, RPL28, PTMS, JADE2, TXNIP, H3C14, FCGR3B, AAK1, ARL17A, CMTM4, KNSTRN, MIGA1, YBX1, CFDP1, PGGHG, SARM1, LRP6, MRPS28, RWDD1, ADGRG1, BLOC1S1, TNIK, DNMT3A, LY96, CCDC167, CEP68, HAT1, LGALS9, IQGAP3, LAMB2, DYRK2, ABI2, CPAMD8, TANC2, CHCHD3, ICA1, PHLPP2, PLS3, RHNO1, ZNF785, ZBTB37, KIF15, SLC30A4, ATAD2, GATB, H2BC6, OAS1, UCHL3, ATP5PD, DUOX1, KIFC1, KRABD2, MEA1, NAMPT, MRPL11, STYXL1, GSTZ1, BCL11B, EEIG1, CD83, ITPKB, MYLIP, SPATS2L, CSTA, MDM4, KLHDC1, DBF4, ZBTB20, PGLYRP1, TNF, RTP4, ATP8B2, FOSB, KLHDC7B, TYMP, MX1, RRM2, STMN1, SOD1, BCL2A1, HIC2, CCDC9B, SDHAF3, POMC, DNAJB13, MRPS23, S100A9, SMARCE1, CTLA4, ZNF780B, LDHA, STIL, HJURP, ZNF469, MRPL47, DPM1, DYSF, PRR11, MT1E, ARG1, GBP1, ACVR2B, PLSCR1, FCGBP, H2BC7, RPS24, HAX1, KIF20A, LYAR, KNL1, LMNB1, CHCHD5, C4orf33, GARIN4, KIFC3, HMGB3, NIPAL3, H2AC4, CROCC, MRPL13, UVSSA, CCDC124, DGCR6, GTF2F2, ANAPC10, GLRX, SMC4, OAS2, C19orf53, MS4A3, DEFA3, RORC, PDCD10, ASH1L, H4C5, PFKP, ETV7, GPC2, IFFO2, CD177, NASP, ACTB, SPC24, ITGA1, CEP55, SUB1, NELL2, SLPI, ACAA2, PHB2, NHP2, ADAMTS1, TYMS, LOXHD1, GNL3, RTRAF, POC1A, SDHB, DENND11, BAIAP2L1, OLA1, BTBD19, RPS20, MNAT1, COX6C, GINS2, MGAT4A, DNAJC8, GAL3ST4, NDUFB7, PSMD8, RNF125, ZNF81, ESR1, LMAN2, TSSK3, ATP5MF, RTKN2, CBX7, HPF1, MRPL36, ANAPC15, NMUR1, CDKN2A, LENG1, ZMAT5, EEF1B2, MT2A, H1-4, EIF2S2, RGL3, NDUFA5, CEP15, SERPINB1, TNFAIP3, COX7B, NUP35, IER5, VPS25, ZNF585B, TPX2, MGST3, GFRA2, GM2A, ABLIM1, ACOT7, MRPL3, ANK3, ATG3, DSCC1, IER2, POLR2K, RNASE2, CHMP2A, LCN2, ANP32B, HBA2, MAST4, TUBA1C, SIGLEC1, PARP9, EEF1AKMT1, WDR81, GON7, TXN2, ABRACL, LSM3, RPS26, COPS3, GARRE1, EZH1, MSRB1, SEMA4C, UBXN8, PPIB, MT1X, MOCS2, CLEC2B, CENPE, SLC4A4, ESCO2, ARRDC5, RPL27, FOXK1, CEACAM8, PHC3, SNF8, RUMY3, UCHL1, ADAMTS10, ATM, MID2, HBEGF, SERINC5, ZNF805, BATF, MRPS11, PATJ, RAD51C, NDC80, MYB, TJP3, TNFSF13B, DRAP1, DPM3, TSLIG1, PIKFYVE, XRCC4, CLC, ATP5ME, RPF2, ARHGDIB, APOO, RIDA, ZCCHC14, CRIPT, RAD51AP1, C18orf21, ARPC2, PYCARD, GCOM1, AGO2, COX5A, LPP, SNX4, H6PD, XRCC2, AZIN2, KCTD14, TOMM6, LY6E, SGO2, GPR157, SSBP1, NOL7, ZNF514, KIF18A, NDUFB5, SEC61G, HERC1, BUD31, TRAPPC1, SLC26A1, EME1, HNRNPA1L3, WDR25, SRD5A3, CHLSN, PLXNA1, RPL11, PLAC8, H4C9, CD70, BCL9, MPO, NR1D1, PTCH1, S100A8, BCAS2, PLEC, METTL5, MRPL15, FAT4, RPL32, KRTCAP2, IGFBP2, MZB1, SMS, ZDHHC12, PPDPF

Column: 12920_2024_2004_MOESM3_ESM.xlsx-Sheet_1-Unnamed_1
Genes (957): ZNF862, IL7R, MRPS15, KCTD14, NELL2, MRPL57, ZCCHC9, CFDP1, RUMY2, NDUFA7, GIMAP7, TLDC2, AMIGO1, SLC35E3, CCNE1, MSRB1, LRRN3, CHLSN, FCRL6, HAUS4, HELB, CCR7, CDK1, HBA2, CDC45, MTHFR, TYMS, SDHAF3, GSTM3, POMC, RPL28, ZBTB16, HSDL2, MTMR4, FOXK1, RNASE2, MPC2, TNFRSF10D, KPNA2, LEO1, SERINC5, FAM43A, CEACAM19, TNRC6B, H2BC18, EIF5B, PSMA4, KIF11, MRPL23, RAD54L2, XRCC4, CDC20, LRRN2, SMAD7, PTPN13, ORC6, CCDC124, GOLGA8O, COPS4, DNMT3A, BPI, COX6C, C19orf53, ACAA2, APBA2, VAMP5, ANK3, ATP8B1, THOC7, EIF5AL1, UBE2V2, OLA1, CLN8, DGKE, NUCB2, TRAPPC5, DIP2A, BUD31, RNF125, PFDN4, DHFR, SKA2, POLR3GL, SF3B6, NME1, IQGAP3, DPM1, SGO1, ACACB, PRR33, DUSP23, WDR81, C18orf21, SERPING1, GON7, LDHA, DNTTIP1, XRCC2, MRPL11, NEFH, CPAMD8, SARNP, RPL35, LY96, ZNF891, RPL29, KLRG1, IL18, LAP3, ENGASE, POLD3, LOXHD1, IFIT2, CDCA2, RAD51C, PRR11, ANLN, TTK, LARP7, ISG15, MRPL37, KIFC3, MGAT5, GADD45B, TIMM23, SMN1, POP7, ABCC5, MYB, PSMC1, TNRC6C, MAST4, RSAD2, ATP5F1C, TEX52, RPF2, HMBOX1, TXNIP, MMP9, NRIP2, BLVRA, DEPDC1B, ADCY9, FUNDC1, AIF1, MRPL3, SCCPDH, SRD5A3, PIK3IP1, HSPA1A, DEFA3, IFFO2, PDGFD, SORL1, RTCB, MRPS23, SLC7A6, H6PD, OLIG1, ADAMTS1, UBE2S, H1-4, PHLPP2, KLHDC7B, RPP21, TUBA1B, CARD14, LEF1, UBE2L6, GINS2, SLC30A4, CTC1, CEP68, NCAPG, EEF1B2, H3C15, VRK2, AXIN2, NSMCE2, MOCS2, GDF11, RNASE3, PTGIR, STIL, MZT2A, GPRASP1, PLIN4, GDI2, PHC3, ZNF853, CEP15, DBF4, DCHS1, GPR153, PDCD10, COX7B, AJM1, ATAD2, DNAJB13, LGALS3BP, CENPU, NCAPH, IFI44, UVSSA, RPS6KA2, GGH, ZKSCAN8, SNED1, BMP8B, DIAPH3, TPI1, CCDC59, PPP1R12B, PA2G4, CENPA, SMIM35, RCN3, FSAF1, TMEM272, MYOM1, MRPS11, NBPF12, TRIM21, CRAMP1, MRPL4, AZU1, TUBG1, DSTYK, CISD1, COPS3, COMMD3, CELF1, RPL32, POLR2K, BCL2, CES1, ZNF585B, SRCAP, DYSF, ZNF831, MRPL15, SPDYE2, ABLIM1, PLEKHB1, PLSCR1, TNFSF13B, PGGHG, AURKB, UNKL, NUDT13, ADRM1, ZMAT5, MYBL1, SOCS7, SCAND1, CASP4, SPTBN5, PFN1, IFI6, CRY2, ASPM, HIC2, TNIK, RASD1, VRK1, YWHAE, ARHGEF12, FAM131A, ATP8B2, NR1D1, TIMM10, GFRA2, SYF2, GPN3, SDHAF4, TXN2, GSTZ1, AMN, ZNF550, TYMP, BANF1, FRG1, ANAPC15, UCHL3, HBA1, MT1E, PGAM1, GTF2A2, CDCA3, MRPS22, NOL7, PKMYT1, EML6, NEDD8, CXCR2, SKI, INPP4B, SNURF, MGAT4A, RIDA, BID, AAK1, ZNF417, YEATS4, WARS2, H2AC4, HMGN2, SPDYE2B, SF3B5, CREB3L3, CDKN1C, YBX1, LY6E, CROCC, RTP4, ATP5PF, NAMPT, ZCRB1, IFI44L, CDC42BPG, KCNA3, IKZF2, UBE2C, CD177, POLD2, ATM, CCDC34, SLC4A4, POLR2A, RP9, IFIT3, LENG1, LMNB1, EAF2, ZBTB25, PDPR, SPC25, H4C9, ZNF587, ZNF316, TIPRL, PTCH1, RUMY3, MRPS35, POU6F1, TNNT1, MRC1, LGALS9, ALAS2, TSSK4, PLAG1, CKS1B, FAM111B, KRTCAP2, DBI, SSBP1, HJURP, IFI27, DPY30, TUBA1C, RANBP1, RRM2, S100A9, WASHC3, HMMR, DRG1, SRP9, MFHAS1, ZFTA, GCA, MPO, ASH1L, MT1F, DENND11, VENTX, ZNF850, CYB5A, THAP1, IER2, SCNM1, CEP57L1, ARG1, DNAJC25-GNG10, XAF1, MRPS18A, APOBEC3B, POLE2, CXCL10, NBPF1, C15orf62, RPS11, CTSF, ABI2, TENM1, CCDC85C, MAD2L2, MLXIP, MRPS18C, BCL11B, EPPK1, PGD, SPRED1, SGO2, HBD, MS4A3, PSMD8, CLPP, CREBRF, RAD51AP1, DEFA1, ZC3H12D, FMN1, KLF12, TOP2A, SP110, COA8, ARPC2, SLPI, PLK1, FAM153A, NPTX1, ZBTB4, SIL1, HPF1, MNAT1, VTA1, CBX7, ITPKB, TNF, KIF20B, TNFAIP3, PAQR7, AEBP1, H4C5, RTRAF, KATNIP, PPIB, VIPR1, DGCR6, ESCO2, ALPL, GPR157, EXO1, RPS26, RGL3, NUF2, ZDHHC12, CAMKK1, COX7A2L, F8A2, LYAR, GGCT, KIF15, ZNF514, NHP2, ERCC6, RPL36A, EZH1, DHRS9, PTTG1, KIFC1, HMGB3, MRPS28, AZIN2, MAPK13, RTKN2, KCTD7, CYC1, ATP6V1G1, MRPL47, SLC35E2B, CNTNAP1, UQCR11, ZCCHC14, GAL3ST4, AGO2, RFXANK, EBNA1BP2, FCGR3B, GRAP, NOL4L, ZNF469, SLFN12L, TRERF1, SEMA6C, XYLT1, CMPK2, IRF7, EIF3H, CLEC4D, COX7A2, NBEAL1, SIGLEC1, PLS3, CYB561D1, CHMP2A, SARM1, NUDT15, TROAP, UBE2T, RUVBL2, NR3C2, ABCA7, SNTB2, MXRA8, C11orf98, BCL2A1, ATG16L2, SOD1, PLXDC1, LRP6, ATP5MF, SNRPF, RSL1D1, OBSCN, CWC15, ADCY7, KNL1, CHCHD10, GOLGA8N, CHAF1A, CSTA, PFDN2, CDT1, LSM2, FARSA, WDHD1, SERPINB10, ANKH, ICA1, OASL, BNIPL, NOP10, TANC2, ARL10, DSCC1, MRPL12, CBR1, DOCK9, POC1A, RPL26L1, CCDC167, UQCRB, ATP5IF1, GCOM1, NMI, KIF2C, KIF3C, CD83, CELSR2, PLEC, STYXL1, SEPTIN5, MT1X, APOO, FCGBP, GTF2F2, BATF, MAGEH1, SNX4, RETN, TAF12, F12, BLM, SDHB, IER5, TSLIG1, DUSP2, ARHGDIB, ADAMTS10, STMN1, GNL3, PRELID1, DNAAF9, PGLYRP1, CHMP5, MYO9A, ATP5ME, GPR84, MYLIP, CPSF3, MRPS9, LDLRAP1, ZDBF2, OTOF, FOXM1, GP1BB, WARS1, ZYG11B, HAX1, GBP1, IFIT1, LTF, ERCC6L, ZNF764, CCNA2, SSB, STX8, SYNE3, NDUFB10, ZNF445, PARL, MT-ND3, DLGAP5, DNAJB1, DUOX1, CRISP3, GZMB, WDR25, MRPL40, CCDC150, CDK5R1, CIP2A, KIF18A, CLSPN, MANF, EEF1AKMT1, RPL26, LCN10, FOSB, MSANTD3-TMEFF1, IFITM2, COX5A, DRAP1, PSMA6, SESN1, IFITM3, FPR2, RHOB, SMS, CWC27, SEMA4C, LRRCC1, ZNF8, HNRNPA1L3, RNF181, PPP2R5B, PDZD4, KLHDC1, S100A8, UBALD2, DNAJB11, EMC6, VBP1, PPDPF, NR4A2, DPM3, YAE1, AGPAT4, LXN, ACOT7, TRIM73, CRIPT, COX6A1, PLXNA1, SNRPB2, CEACAM8, MCEMP1, PFKP, PDSS1, EME1, HSPA1B, BLOC1S1, SMARCE1, ADK, MGST3, IGFBP2, SIK1, SLC26A1, ARRDC5, FBXL20, PLK2, LAMB2, H3C14, ZCCHC10, ZBTB37, EPHA4, TOMM6, RWDD1, DNAJC8, CAPG, NDUFAF2, CYP19A1, RORC, LGALS1, MAPK8IP1, ADGRL1, BST2, OAS2, PLK4, ADGRG1, GCNT4, FH, TUBA3D, CDRT4, SEC61G, EEIG1, PRDM11, ALYREF, TJP3, MRPL13, MZB1, STX18, NPM1, ACTB, RPS25, ITGB3BP, GADD45GIP1, PARPBP, H3C1, PATJ, DGKH, PTMS, ANP32E, BUB1B, FBXO6, GM2A, LZTS3, RPL23, NDUFB5, NSA2, PLEKHA1, MTFR2, JUN, GNG10, SCML4, MAN1C1, CMTM4, ZZEF1, KLRC4, CACNA1I, IFT22, TXN, NIFK, CLC, UCHL1, AGAP1, NUSAP1, NIPAL3, NPTXR, GTSE1, CDKN2A, TRAPPC1, CDKN3, CTLA4, USP35, GLIPR2, ATP5MG, LASP1NB, BAIAP2L1, SPC24, ORM1, BATF2, MYBL2, DLG5, POLR2J3, SKA3, CXCR4, SEC11C, GGT7, FCGR1A, HSPE1, RCAN3, TIMM8B, PTRHD1, BCAT1, SQOR, RPL27, POLR1D, CCNB2, RWDD4, RPS20, GARRE1, NDUFS6, NMUR1, ARL17A, TRMT10C, LPP, SRP19, BCL9, TULP4, SMG1, RBBP8, MRPL36, RTL6, NDUFA5, SNRPA, KRABD3, FABP5, SLC5A3, MATR3, KRABD2, BTBD19, GLRX, ATG3, GPC2, SPDYE6, SPOCK2, TSSK3, CLDN12, ARC, HERC1, SCO2, KNSTRN, TTC39B, SUB1, ACVR2B, PIKFYVE, HAT1, RUMY4, CENPF, KIF20A, DYNLRB1, HBB, MID2, VMAC, EDF1, ANP32B, CD70, ZNF785, GATB, MKI67, GARIN4, TMEM63A, CEACAM1, GPR155, CHCHD5, ANXA3, TPX2, MMP8, MTMR9, ESR1, SPATS2L, LSM3, SNRNP27, CCDC9B, ZNF546, HMGB2, ARL3, DNAJC15, JADE2, NDUFB7, ARK2C, LMAN2, PLAC8, DYNLT2B, WDR62, UBXN7, KLRD1, GRAPL, DYRK2, RPS15, CENPW, SNRPC, AURKA, ANAPC10, KIF23, TBCA, ANKRD36C, MTHFD2, ELANE, ATP5PD, MIGA1, NEU3, C4orf33, EIF2S2, EIF3G, SNRPD1, PHB2, DDR1, RHNO1, LSM1, RPS24, NUP35, ZNF81, ZNF780B, USP18, NR4A1, RPL11, METTL5, NDC80, VSIG1, PSMD7, ETV7, CYSTM1, KIF5C, UBXN8, CLCF1, ZBTB20, SERPINB1, DUSP8, CEP55, CKAP2L, PIMREG, LCN2, EIF3I, PARP9, BACC1, GAPDH, GTF2B, E2F8, NASP, ITGA1, HBEGF, PDCD5, TCF7, HIRIP3, ARPC3, NAV1, SRP14, MEA1, SNPH, MAFK, TCN1, VPS25, SELL, NCR3LG1, PPIG, SNF8, MT2A, CCDC39, ANKRD22, ZNF790, GBP5, SPAG5, MRPL17, ZWINT, SLC46A1, CHCHD3, CLEC2B, ZNF805, OAS1, CENPE, CAMP, PYCARD, ZNF699, EMC2, PER1, ABRACL, TMSB10, CLTA, EPSTI1, TLE2, NFU1, BCAS2, MX1, MDM4, COA4, SMC4, ATP6V1F, RBIS, ADSL, PRADC1, FAT4, IFI16, NODAL, PLEKHG3

Column: 12920_2024_2004_MOESM4_ESM.xlsx-Sheet_1-Supplementary_Table_S4_Differentially_expressed_genes_between_CP_and_DP_DP_diuretic_phase_CP_convalescent_phase
Genes (245): CD34, ACSL1, BPI, CACNA2D3, RPS5, CMTM5, RPS27, CXCR6, NT5DC2, SLCO4A1, H2AC13, SMTN, DHRS9, H3C12, H2AC14, MYL9, TNFAIP6, H1-2, CDKN2B, H2BC3, PTGS2, FRMD3, LRRN2, MPIG6B, H4C8, AS3MT, HSPA1B, LSMEM1, H4C5, ANKRD9, PPBP, ESAM, RPS10, RGL3, SPARC, ZFP36, RPL30, SLC22A16, ADAMTS2, ITGA7, JCHAIN, SH3PXD2B, TDRD9, PTCRA, IGF1, P2RX1, NRCAM, G0S2, KBTBD7, HCAR3, THBS1, RHAG, GFI1B, DERL3, H2BC6, DHRS3, RPS2, MIXL1, KNDC1, H3C14, NETO2, EEF1B2, H4C14, STARD5, H4C3, GABRR2, MAP1A, FCRL6, ABCA9, H3C10, GAS2L1, ELOVL7, H4C15, KCNJ2, EPB41L4A, H1-4, TREML1, JSRP1, RTN2, SNCA, HNRNPA1L3, KCNN3, HAL, LMNA, MAOB, H2AC17, H2AC8, ZBTB46, H3C15, LOXHD1, PF4V1, C2orf81, CD163, BHLHE40, TSPAN9, ITGB3, HCAR2, H2BC8, SAMD14, CDRT4, ADGRE1, TXNDC5, H2BC7, H3C1, TMEM176A, CLEC4E, CD83, P2RY1, ME1, COL10A1, H2AC4, HSPA1A, LRRC75A, SHCBP1, ALDH1L2, FAM20A, MOCS3, FAXDC2, CHPF, H2BC15, RPL32, SDC1, TMEM176B, RGMA, TMEM144, GPRC5D, LAMC1, VCAN, PKHD1L1, H2AC11, EGR1, ABCC3, KLHL14, OSM, ITGB5, CCR2, EGFL7, PGRMC1, SMOX, MYO1D, E2F1, PLA2G4B, POU2AF1, PDK4, CD69, PEAR1, TMA7B, EMILIN1, RPL26, IFI27, ZNF574, RNASE1, PCYT1B, BCL2A1, ITM2C, CCL3L3, BAMBI, TIMP1, KLRF1, CD160, SLC17A9, GARIN4, CHCHD6, SLC1A3, GRM2, RAB6B, GAB1, ATP1A3, PCSK4, SH2D1B, GAS6, KCTD21, LAMB2, SGMS2, TRIP10, RNASE2, TMEM8B, BHLHA15, PTGS1, LIPH, H3C6, EGF, IGLL5, PDGFRB, DSC2, IL1B, TMEM40, CYP1B1, RPL35, MZB1, CHLSN, RPL36A, CCR1, ATF3, PRLR, IL1R2, ADGRE3, PLD4, NDRG2, F13A1, FN1, PF4, RGS1, ABCC4, NEGR1, B3GNT7, PTRH2, DUSP8, H2BC11, SELP, ELL2, DNAJB1, H2BC5, SPCS2, CCL3, ROBO3, CD14, WASF1, LHFPL2, ZMAT1, BMP6, VWF, SHANK1, ZNF703, COX17, H2AC16, CD151, C3AR1, TGFB1I1, XK, CRYM, CETP, HSPA6, CLEC1A, CLU, TNFRSF17, ITGA2B, GLDC, STAB1, PRKAR2B, ARPIN-AP3S2, LAPTM4B, NR4A1, SH3D19, SAPCD2

Column: 12920_2024_2004_MOESM4_ESM.xlsx-Sheet_1-Unnamed_1
Genes (244): ABCC3, CYP1B1, ZFP36, SLC22A16, RGS1, CCL3L1, C2orf81, HSPA6, RGL3, DERL3, ABCA9, IL1R2, ATF3, SELP, H3C3, AS3MT, EGF, HAL, CDRT4, SHCBP1, RPL32, SMTN, TREML1, E2F1, PDGFRB, LIPH, CLEC4E, ACSL1, GLDC, H2AC14, ATP1A3, ARPIN-AP3S2, CLU, RPS5, TRIP10, FN1, WASF1, SMOX, H2BC5, HNRNPA1L3, MZB1, ZNF574, NDRG2, CD14, H4C14, ITM2C, CCR1, ADAMTS2, ITGA2B, JSRP1, TSPAN9, CD34, CD151, MPIG6B, CRYM, LAMC1, SLC1A3, ABCC4, MOCS3, BMP6, ELL2, PEAR1, H2BC15, EEF1B2, RNASE1, H3C12, HSPA1A, ZNF703, BHLHA15, FRMD3, KLRF1, TMEM40, SAPCD2, IGLL5, FCRL6, RPL30, MIXL1, EMILIN1, F13A1, SPARC, RPS2, H2AC11, MAOB, G0S2, SNCA, F8A2, SGMS2, H2AC16, KLRC4-KLRK1, GPRC5D, ANKRD9, CHCHD6, MYO1D, H1-2, PTGS1, ADGRE3, EGFL7, TMEM144, RPS27, RPL35, GAB1, IGF1, CD160, B3GNT7, DHRS3, ITGA7, LAPTM4B, PLD4, H2BC11, C3AR1, CD69, KCNJ2, IL1B, TMEM176A, CD83, TGFB1I1, CLEC1A, DSC2, PRKAR2B, PDK4, RHAG, H4C5, CETP, TNFRSF17, PTCRA, MAP1A, STARD5, LSMEM1, DUSP8, LRRN2, LOXHD1, HCAR2, RGMA, PTRH2, PGRMC1, PCYT1B, PF4V1, COX17, KCNN3, CMTM5, POU2AF1, H3C1, VWF, H2AC13, OSM, BAMBI, CCL3, P2RX1, GARIN4, NT5DC2, DNAJB1, ZBTB46, LMNA, BCL2A1, H2AC4, THBS1, RNASE2, CHPF, RPL36A, EGR1, RTN2, ROBO3, TMEM8B, ESAM, ITGB5, GRM2, STAB1, PPBP, TXNDC5, H3C10, H2BC3, KBTBD7, RPS10, PF4, ME1, SLC17A9, BPI, JCHAIN, SH2D1B, CCR2, SPCS2, GAS6, SAMD14, ALDH1L2, TDRD9, VCAN, H3C14, PRLR, ITGB3, H4C3, COL10A1, CD163, NEGR1, ELOVL7, NRCAM, KLHL14, NETO2, GAS2L1, BHLHE40, HSPA1B, ZMAT1, H2AC17, H2AC8, CACNA2D3, HCAR3, NR4A1, TMEM176B, TNFAIP6, DHRS9, PTGS2, PCSK4, LRRC75A, GABRR2, IFI27, PLA2G4B, H1-4, H4C8, H3C6, MYL9, PKHD1L1, FAXDC2, CXCR6, SH3PXD2B, LAMB2, XK, RAB6B, EPB41L4A, P2RY1, SLCO4A1, FAM20A, KCTD21, KNDC1, GFI1B, H4C15, SDC1, CDKN2B, CHLSN, RPL26, SHANK1, TIMP1, LHFPL2, ADGRE1, SH3D19, H3C15

Column: 12920_2024_2004_MOESM5_ESM.xlsx-Sheet_1-Supplementary_Table_S5_Differentially_expressed_genes_between_CP_and_OP_OP_oliguric_phase_CP_convalescent_phase
Genes (1448): RANBP1, AK4, FOXM1, ADCY9, MT1F, CYSTM1, PARP9, APOL4, CHPF, YWHAH, HAUS4, KIF2C, ADGRG3, MRPS18C, ARPC1A, SNF8, SMIM10, SH2D1B, CENPH, CRACR2A, CDC20, JUN, MRPL22, SLC7A6, MPO, SSR4, COL6A2, DYNC2H1, CDCA3, MTARC1, MRPL12, GSTZ1, SPC24, ZNRD2, BHLHA15, GOLGA8O, MCM3, IFFO2, RFC3, CDCA2, OTUD7A, RNF181, CCDC88C, HBD, KCTD14, SNCA, VSIG1, TOP2A, MBOAT4, PPP2R2B, LRRCC1, H3C10, MORC4, HIVEP2, CLU, NLRC4, MSRB2, MAD2L1, DSC2, GPR174, NEK2, SLC41A1, COX7A2, KCNH2, EME1, SLC4A11, IFI27, TNFSF10, HPSE, MTFR2, PLEKHB1, ZBTB40, BCL9, NBPF12, IER2, NKD1, CREB3L3, CIMAP1B, ALS2CL, CD244, MFAP1, PCTP, CPSF3, TIMD4, PDGFRB, UVSSA, CHD6, MZB1, DNTTIP1, RAB15, AUNIP, COA6, TRPV4, NCF4, WDHD1, ZBTB16, RHOB, IER5L, WARS2, ZSWIM5, KRABD2, BBX, DNAJB11, FSAF1, C18orf21, PLK1, CLCF1, IRF7, FBXO32, RTP4, COPE, DUSP2, CCNE2, EPHB6, PDIA4, KCNN3, TMEM11, LARP1B, DNAJC15, HMMR, EXOSC1, EMC6, ERLEC1, RFTN1, SNED1, ERCC5, CARD16, DYRK2, ZNF550, NUSAP1, PGGHG, FAR2, LPP, AJM1, PLEKHA1, FOXK1, NBPF3, SNRPF, CTSF, TFG, ZNF329, MUC1, CARD14, TIMP1, SLC26A8, PRSS23, MAFF, ZNF135, DDIT4, CMTM5, DNMT3A, LTBP3, AFDN, CWC15, RPF2, CDCA5, PKMYT1, INPP4A, CNTNAP1, AXIN2, HSDL2, SPATS2, CD247, CEACAM4, ZNF365, WDR62, NCAM1, ACTB, LENG1, PTGS2, CCNF, SARM1, ZNF699, RUMY4, C5orf58, NANP, SPATS2L, STK3, TTK, KIF5C, MRPL57, TIPIN, LGALS3BP, SNTB2, NUDT1, YWHAE, CLN8, MDM4, SNPH, PCNA, CCR5, NSMCE2, ELL2, XYLT1, CCNB1, VRK1, EXD3, DERA, DNAJB1, ST8SIA6, RPL26L1, ZNF790, PPIG, CEBPD, PSMC1, PSMB6, INPP4B, TNRC6B, IMPA2, SOCS7, RRM2, MRPL40, CMKLR1, KNL1, JCHAIN, ANKH, NDUFC1, SUB1, SNRPD1, PSMB3, CDC42BPG, ADGRL1, H1-2, BCAT1, NPTXR, ZC3H12D, THRA, IGF1R, ZNF395, TRIM73, GIPC1, CEP128, BCKDHB, LZTS3, SF3B6, XRCC4, SLC30A4, CD1E, PRDM11, ATP5F1C, ADAMTS10, LEF1, TMEM63A, BIVM-ERCC5, SORBS3, RECQL4, MAP3K9, VAMP5, RASA4B, CCDC136, PITPNM2, CDK2AP2, CLEC4D, TROAP, KNTC1, EIF5B, PIK3IP1, MS4A4A, SEMA4C, PAFAH2, INTS13, MRPS14, NDRG2, CBR1, NTNG2, NEFL, SNRNP25, PRKCA, NDUFB3, SAP30, VENTX, TVP23A, SNRPC, NSG1, NDUFAF1, TUBB, GARIN4, PGPEP1, TXK, BCL3, TMEM272, CHEK1, NET1, TEKTIP1, HIPK2, ETFA, CIMIP2A, HIRIP3, TRAF1, SFMBT2, ETFDH, EPPK1, ZNF831, TMC8, IFIT3, FAM43A, ARL4C, RCAN3, CD40LG, MCM5, TPM4, JUNB, GCA, MEA1, TMEM70, TMEM229B, MPIG6B, MGST1, PRRT3, ASH1L, IL7R, FBXO6, GOLGA8N, DOCK9, TSPAN18, SEM1, BATF2, TP53INP2, CABP4, CHMP2A, CACNA1C, FCRL6, NME1, EAF2, GNG10, KRTCAP2, WARS1, CCNA2, GRAP, CDT1, ZNF830, HAT1, SLITRK4, RAPGEF6, TOP1, CIT, SYNE3, MPRIP, RUMY3, ITGA1, ATXN1L, SRGN, TRIM6, AZU1, ATP5MG, SMOX, KIF20B, NFATC2, B4GALT2, L3MBTL1, GTF2F2, STARD9, NCAPH, ADGRG1, SGSM1, UBE2C, UBE2V2, ZMAT5, ZNF417, CCR2, COPS3, LCNL1, SPDYE2, GPT2, KIF21B, AKR1C3, HERC5, GOLGA7B, LAMTOR2, PLAAT2, HMGB2, ZNF785, HIGD1A, CDC6, TIFAB, PRC1, OLIG1, LSM1, SPTSSA, DDX1, ATP5PF, MYBL1, AMOT, EXTL3, DSCC1, IFIT1, GRIP1, HBA1, NCR3LG1, PRKCZ, LY9, PSMC3IP, ZNF469, PSMB5, NANS, KIF14, CD6, LGALS1, LCN2, JADE2, LSM2, CNKSR1, ATP8B2, TBC1D4, RAB11FIP5, LEO1, CCR7, IFIT2, PDIA5, TNFAIP3, DEPTOR, GAS6, PAICS, COL9A2, MACF1, SERPINB10, RTL10, TIMM10, C1QB, DBN1, IBA57, AP1S1, SLC1A3, FRG1, OST4, LYAR, PXDN, METTL5, DPY30, DCHS1, MLLT11, C3orf18, EEF1AKMT1, IKZF2, SPDYE2B, LDLRAD4, PPP1R12B, LMNB1, GCNT4, RAD54L2, NUF2, PLD4, ACOT7, RASD1, MT1X, GINS2, SCML4, HCFC1R1, NETO2, PLAG1, BCL11B, GCSAM, ARRDC5, NR4A2, BAIAP2, BCL2, ZNF514, PSMA4, AGAP1, ZNF862, SLCO4A1, KIF20A, BTBD19, SPAG5, UQCR10, ZFP36L2, MTSS2, S100A8, C22orf23, CYP19A1, PSMC2, ASF1B, NR4A1, CD55, SLC39A8, MASTL, TK1, IL2RB, IGIP, DSTYK, CISD2, COL6A1, SLC7A5, ARVCF, SDF2L1, SLC4A3, MRPS15, LGALS3, FBXO5, EGFL7, SOD1, ZNF446, BANF1, RBBP8, PLCE1, HMGB3, TCF20, POC1A, RPA3, KREMEN1, ESCO2, MGAT4A, BEX2, CEACAM1, CCNE1, LILRA5, IDH1, HSPA1A, ACACB, OAS1, CLC, GSTM3, KIF18B, HMGN2, ITPKB, SHCBP1, OBSCN, CXCL8, FH, BRCA2, NRIP2, HIF1AN, LAG3, TRAPPC5, S100A11, ELAPOR1, ALDOA, RGS18, CIRSR, TIPE1, MYL6B, ZNF662, PGAM1, ZNF891, PGD, SLC6A16, UBXN7, TNFSF13B, KIF15, FBXL17, ORC6, RAD51C, TXNDC5, CDA, CCNB2, TTN, CDK1, CISD1, ROMO1, PDSS1, CXCR6, LTBP2, GIMAP4, BHLHE40, C11orf98, NIPAL3, SKI, CCDC167, RRBP1, MCM4, ATP5PD, SNAI1, ANXA1, PRR33, FCER1G, C15orf62, BACH2, CHMP5, PPM1N, C4orf46, SPOCK2, ELANE, CHAC2, RAG1, MGAT5, CRISP3, PLEKHG3, RETN, KIAA1586, ABCB6, FPR2, N4BP3, TFPI, CPT1A, TYMS, PSMA3, ZBTB10, LDLRAP1, ZNF81, UHRF1, STAC3, IGFBP2, ICA1, ALPL, GGT7, ALYREF, CCDC124, HEG1, TESPA1, GIMAP7, MYLIP, MYOM2, STMN3, PAIP2B, ALAS2, FOSB, BIRC5, ZDBF2, LYPD3, LAP3, APOBEC3A, NAP1L3, FAM20A, CELF1, ZCCHC10, BRIX1, GPR75, FAM3C, CYP4F22, CXCR2, TLDC2, RBX1, TYMP, ZCCHC18, CMPK2, C1GALT1C1, KCNJ2, CSE1L, PHLDB3, UCHL1, RACGAP1, ZNF599, STIL, PLCXD2, TRAPPC1, USP18, MS4A3, DNASE1, CLTA, UTRN, TNRC6C, SLC26A11, DGAT2, MAN1C1, S100A10, LY96, SLC4A4, LCN10, AQP9, MRPL47, VPS13D, ZBED11, MLLT6, PFDN2, FAM131A, SPAG4, CDHR5, B3GNT7, FCGR1A, ZNG1F, AEBP1, H2BC5, ERCC6, PBDC1, ACVR1C, RPS6KA2, S100B, BCAS2, UBE2D1, ZNF850, OSBPL5, CDK20, NCAPG, RORA, ASIC3, ANLN, UBE2J1, ZBTB37, HJURP, CD69, SSBP1, CKS1B, MCEMP1, EDAR, LRATD2, SIL1, ZNF589, RUMY2, PCYT1B, CRY2, AKAP11, CD177, RWDD4, CD70, TTC28, FMNL3, EXO1, ITGA7, EPHA4, SPON1, SARNP, TASL, CBL, RBM47, PYCR1, DDX11, DYNLRB1, PXMP2, PPM1L, HBG2, DYSF, NUBP1, RNF144A, CLEC4E, GLRX, GOLIM4, TJP3, MRPL15, RAN, CREG1, SUCLA2, TEDC2, FARSA, FEN1, KLF13, C5orf63, AIF1, PTPN13, CENPE, SHANK1, CRELD2, DIAPH3, ZGRF1, TSHR, GTF2A2, GPA33, H4C9, BUD31, NDC80, CARD6, CD59, CCR1, GARRE1, LRFN3, C13orf46, S100A12, DLG5, PLIN4, CDC45, VSIG4, DGKK, MANF, MT2A, ZNF382, TONSL, MRPL39, TCAF2, TMEM144, DNAH1, ADAMTS1, CENPF, PCLAF, TBCA, MRPL19, TUBA1B, HECA, CKAP2L, GM2A, TSSK4, LHX4, ORM1, TGFBR3, PATJ, GBP2, NBPF1, PIMREG, ANXA5, KLRD1, HPF1, ARG1, CROCC, TNFRSF17, CDKN2A, MANEA, JAKMIP2, CENPA, ETS1, DLEC1, FYCO1, UBE2T, DEPDC1, LSM3, HELB, H6PD, GPM6B, STMN1, KCNA3, FAM153A, NT5E, MAPK13, LARP7, POLR2J3, UTP11, MRPS22, SIGLEC6, MASP2, LDHA, ABLIM1, CELSR2, DEFA4, NFE2, PTRH2, H2BC9, L1TD1, ABL2, HBB, RASGRP1, FCGBP, GFOD1, COA4, SPDL1, DIP2A, HEXIM1, SPEF2, SGO1, MCM10, SEC61G, TRAIP, ARHGEF18, RUNX3, ATM, MX1, E2F1, ATP1A3, ABI2, CDH23, ZNF846, SAMSN1, PGLYRP1, SORL1, BCL9L, MSRB1, MYO9A, EEIG1, IGSF6, ACSL1, PFN1, LAMTOR5, KIR3DL1, ISG20, THOC7, COX8A, SLC14A1, COX17, MALSU1, TANC2, PNPLA7, FANCI, PRKCH, ALG14, ZBTB44, CDK5R1, CASP3, ETV7, CENPU, SYNGR1, CCL3L3, COMMD3, SYNE1, TLE2, CEP55, KLRC4, AZIN2, PARP2, IFNGR2, SPEG, SERINC5, RNASE1, TICRR, KPNA2, BLM, KCNJ15, NR3C2, MOAP1, B9D1, FKBP2, IQCN, ZNF703, CD4, UBE2L6, TCN2, RAB32, AMER1, AURKB, TENM1, DENND11, IFIT5, MGA, SH3YL1, ZDHHC12, CACNA1I, ATP5ME, SPTBN5, RASA4, TGFBR1, MYOM1, LETM2, HSP90B1, SKA3, SELENOS, MID2, ANKS6, GNL3, XRCC2, NOP10, USP53, NPTX1, CDKN3, SYNGAP1, ZNF8, KLRB1, PPDPF, H2AC6, FCGR3B, SFRP5, RNASE3, PSMA6, TXN, SFR1, PLSCR1, RSAD2, FBLN2, MIEN1, B3GAT1, MRPL16, CCDC141, CDC50B, GYG1, ZBTB4, GMNN, ACVR2B, EIF2S2, BPI, LAMTOR3, RNF125, DEFA3, PTGDR, GTSE1, ATAD2, KLRG1, ATP2B4, COLQ, ZCCHC9, IFITM3, KLHDC7B, SPIN3, SRP9, CYFIP2, EBF4, SH3BGRL3, VMAC, AMIGO1, HBEGF, PAQR4, IGF1, ARL3, P2RY13, NEFH, SMS, NEU3, MAFK, FABP5, GLDC, CHI3L1, PATZ1, KIF11, NRCAM, ZNF827, FAS, TDRD9, LY6E, PSMD14, DCTN6, PLCL1, CLSPN, SNTA1, IRF9, ASPM, MYL9, CXCR4, PRRG4, MYDGF, RPS27L, TCF7, IFI16, HERC1, TXNDC11, CFAP54, LOC102724428, NEXN, STAP2, RAD51, SEMA4F, KLHL3, MBP, NDUFA7, SECTM1, ADAMTS4, RGS12, LMAN2, IGLL5, BRCA1, ZNF484, PDCD5, FAM111B, ERI1, ANKRD36C, PDK4, IQGAP3, KCTD7, PARPBP, ZNF783, TNFAIP6, POLQ, NMI, PLAC8, AAK1, TIMM23, MT1E, CEP85L, GADD45B, REXO2, TCF19, MOCS3, NR1D1, LLGL2, BOLA2B, MYB, HES1, PSMD8, POLD3, BTBD9, TTC39B, HBA2, SEPTIN9, ZBTB20, ZNF587, RRM1, FANCA, AHDC1, PDCD1, EPSTI1, ZBTB32, WASF1, FAN1, CRIP2, CLEC1B, TRIM21, GDF11, PIK3R1, TUBG1, NDUFA12, GPRASP1, DBF4, MTHFD2, TMSB10, COX6A1, IL1B, DYNC2I2, ANXA3, ERN1, EPHX2, SMAD7, CD83, ABHD5, RNASE2, ST3GAL1, NAA20, HAVCR2, LRG1, CEP19, SLC31A2, CPAMD8, TRERF1, DNAJC27, RUMY1, LGR6, PODN, S100A9, UCHL3, LRP6, PSME2, TSPAN32, ADAM9, TIMM8B, DNAAF9, NOG, DTL, SAPCD2, GGH, ARK2C, MND1, NMT2, ZKSCAN8, PLK2, FCER1A, HPCAL4, C2, CIBAR1, FPR1, DGKE, SCAI, SBK1, SERPINB1, CTC1, TNF, SLPI, SIK1, HBG1, ADAMTS2, PLA2G4A, COX6C, CENPS, PRAG1, JSRP1, ZYG11B, ZNF853, ERCC6L, RAP1GAP2, SPC25, CXCL10, MXRA8, MYBL2, CARNS1, IFI6, KRABD3, SLC46A1, ALX3, CXCR3, MRPL23, ANGEL1, GAL3ST4, DOCK3, AK5, DUSP8, DDIAS, FOLR3, DNAJC25-GNG10, KNDC1, MRPL17, PAQR7, COX7B, NCR1, GNG5, CIP2A, STX11, HNRNPAB, TRMT10C, RORC, IL1RN, CDK2AP1, DBI, CAPN5, ATP8A1, PTCH1, PLP2, BUB1, NASP, EXOC6B, C18orf54, ANAPC15, PLBD1, PFKP, MRPL51, E2F8, LTF, CCDC85C, FRMPD3, KCNE1, H4C8, IER5, FN1, CDCA8, IFI44, NDUFAF2, TNK1, MMP9, VAMP2, MMP8, PHC3, SIDT1, CRIPT, TUBA1C, NPAS2, RIDA, PBK, KIF18A, SUN2, KCNC4, ECT2, SMCO4, JMJD7-PLA2G4B, NAMPT, ANP32E, AS3MT, OLFM4, DEFA1, WHRN, DIP2C, ARL10, INO80D, ISG15, PDZD4, SLFN12L, PHGDH, YAE1, UFD1, MRPL36, SRM, CEP57L1, H1-0, MAST4, MAGEE1, WASHC3, ZNF551, SPRED1, ESPL1, CEP152, CHAF1A, MRPL3, HAUS8, PLXDC1, KDELR2, PAG1, XBP1, SNRNP27, CBX7, PTMS, GK, PCNX2, HROB, EIF5AL1, CAMK4, H2AC14, IFI35, ASGR2, TMEM8B, TIPE2, RGP1, BLOC1S1, NMUR1, C7orf25, SMIM35, ATP5IF1, ANKRD22, JMY, APBB1, ZFYVE28, MTHFR, MKI67, NOL7, GINS1, ATF3, GTF3C6, NELL2, GLT1D1, OTOF, CDKN1C, GRIN2C, CYB561D1, VIPR1, PROCR, SEC61B, HSPA1B, PIP4P2, SSR3, SEMA6B, SLC38A5, SKA2, CD1C, LMTK3, SDR42E1, TCN1, SH3D19, LXN, HSPA6, CD160, SOX13, CUBN, SLC6A4, NOL4L, MAL, SLBP, SDC1, WDR86, SRP14, TNNT1, DHFR, DNAJB13, NDUFV2, ZNF445, CES1, QPCT, BUB1B, DUSP1, NODAL, RAD51AP1, POLR2A, TAGLN2, MORN3, SKA1, GTF2B, PYCARD, LIN7A, RMI1, ISOC2, DHRS3, PFKFB2, KIF23, TCEA3, AURKA, TRABD2A, IL1R2, GNL2, SMG1, DEFA1B, ECHDC2, PMAIP1, LASP1NB, APBA2, MSRB3, DUOX1, CHD2, PLXNA1, KNSTRN, IFI44L, SEZ6L, SEC11C, ADAM22, SERPING1, SIN3B, NEURL1, H2AC11, ANXA4, LRRN3, BLVRA, CACNA2D2, GZMB, GBP1, GAPDH, NBPF15, PLS3, HMBOX1, LSM6, SMC4, NDUFS6, MFHAS1, PRDX3, ABRACL, PTTG1, ZWINT, C19orf53, IKBIP, TUB, PRDX4, MIGA1, UBE2S, TMT1B, ZNF607, SLC25A42, SSB, NDUFB10, ITK, ITM2C, F5, ATP5MF, PPP1R16B, ESR1, PDGFD, MARCHF8, BMAL2, GPR153, EMC2, SYNE2, MATK, SCCPDH, CACNA2D3, ENPP5, TREML1, KLF12, CENPW, CAMK1D, TFDP2, CSTA, TSSK3, PER1, FAM53B, LAMC1, GRAPL, PHLPP2, BCL2A1, CEACAM8, ZZEF1, ERBB2, KIFC1, PKD1, BNC2, NEO1, CIITA, CENPN, COX5A, E2F2, MTHFD1L, SGO2, MRPL35, PPIB, CEP68, CEP126, MNDA, APOBEC3B, DCPH1, TNIK, CENPM, DERL3, CYTH1, POLE2, TMEM167A, RTL6, SIGLEC1, ZCCHC14, IFITM2, EPHA1, UBXN8, ACAA2, FBXL20, GADD45GIP1, ZNF780B, DLGAP5, CAMP, GRB10, TALDO1, CCDC34, NT5DC2, PLXNA4, TMEM116, PLK4, ZBTB25, ANXA2
